Paper: PMC11852670 (part 2 of 2)
Gene lists read by software from the paper's tables and supplementary files (Rummagene). Names were converted to human gene symbols, whatever the organism studied; row order is not kept.

Column: mmc3.xls-miR4774_vs_miRCTRL_sign-name
Genes (389): MX1, PKIA, CCNE1, BUB1B, KIF20A, RBL1, PCLAF, LMAN2L, TRIM59, VCAM1, BHLHE41, SPC24, BARD1, MCTP1, TAF9B, ARCN1, STT3B, MTFR2, UBE2W, RRM2, KIF22, APOL6, MNAT1, GTSE1, BTBD3, UBE2C, PRC1, SGO2, FZD7, BNIP3L, NID2, GINS3, KIF11, CXCL12, SIX4, PTGS1, SGO1, DPYSL3, ATP6V0A1, FECH, HNRNPA1L3, CELF2, EXOSC3, SOD2, FBXO27, PLCL2, C5orf15, RRS1, STS, DNAJB4, TOMM20, TTK, CENPK, KIAA0319L, IL1RAP, DHFR2, GINS4, ADAM10, ZNF714, C1QTNF1, CDKN2C, PKMYT1, RRAD, HMMR, ASPM, CDC14B, UACA, CCNB2, ALDH1A3, TEF, SCRN2, GINS2, SHC4, ADAMTS12, KIF4A, CIART, IL6ST, ZNF468, CKAP2, ARHGAP11A, AURKB, GRAMD1B, DBF4B, EGR3, B4GALT6, WDR62, PSRC1, FANCD2, GCH1, PTGFR, TOP2A, GDF5, CKAP2L, CCNF, SPC25, CLOCK, TAC1, HJURP, AURKA, MND1, TNFRSF11B, FAM111B, CENPF, F8, RNF6, BCL2A1, APOLD1, MARCKSL1, NR4A2, SPTBN2, YPEL5, ALDH1B1, MYBL2, KIF18B, RPS6KB1, HNRNPA1, KIF2C, ID3, ZWINT, PLK4, NRP1, CMTM4, KIF20B, SPAG5, OPN3, PDAP1, HAUS8, CHST6, FAM110B, CCNA2, MRPS35, TACC3, ABCD3, DUSP3, NCAPH, E2F1, SKA3, TRIP13, SPART, RECQL4, MELK, THAP5, ARHGAP11B, CENPA, MAOB, BRCA1, RRM1, NR1D2, TCIM, TCEA1, NCAPG2, CKS2, CENPW, MMP3, RPL22L1, SLC44A1, GINS1, MAD2L1, ZNF367, SLC4A4, CENPU, KIF18A, CENPM, CDK1, NEIL3, WDR76, NR2F2, BRCA2, PRR11, IL27RA, HMGB2, TTF2, KCNJ2, DDIAS, TPX2, FAM114A1, MTMR9, RAD51AP1, LYSMD2, ZSCAN31, LARS2, EREG, BZW1, IRF7, UBE2T, NUSAP1, FKTN, AOX1, IRGQ, FAM120B, IQGAP3, RAD54L, LYRM1, OIP5, ANLN, FANCI, PTTG1, ENDOD1, MCUR1, COL15A1, FKBP1B, ZNF365, ID1, COLEC12, ZFP91, CCNB1, POLE2, DEPDC1, ARRDC4, RTKN2, STIL, ESPL1, DNAAF9, LMOD1, FAM217B, SHCBP1, BUB1, CCP110, DMTN, KLHL8, CIT, CDCA4, FBXO5, CDKN3, NPTX2, FOXM1, PARPBP, CLSPN, MAPK11, EPHA4, TCF19, PRNP, TMEM71, FIBIN, F2R, CIP2A, CENPE, DLGAP5, ADAM12, TMEM87B, HM13, RAD51, CDCA2, CDC23, EXO1, NCEH1, HELLS, EME1, NUF2, FANCA, MAMDC2, TMOD2, EFCAB14, DEPDC1B, AKT3, MET, CHCHD3, CA12, NEK2, DIAPH3, LMBR1, CDH11, MNS1, CDT1, LTBP1, TAPBP, RSPO3, SCMH1, CHST14, TICAM2, C3orf52, CDCA3, SLC25A40, CFAP263, NDC80, CCDC18, C18orf54, RAB31, CENPI, LRIG1, ZDHHC16, PHF20, PIMREG, MICOS10-NBL1, CACUL1, IGF2BP3, KNL1, NDUFB5, ABCB10, CDCA8, NEFM, BIRC5, CDC45, LMNB1, ASF1B, NALCN, SELE, TK1, HDAC9, SLC7A1, ROR1, UBE2Q2, LOXL4, CDC42EP3, ADGRD1, PEG10, TROAP, CCNE2, SH3BGRL3, CHSY3, HAS1, SEC24D, CDC20, RRBP1, TRAIP, TFPI2, H2AX, NRG1, HINT1, NIBAN1, PSMC3IP, AMMECR1, CEP55, FEN1, TMTC4, ESCO2, SLC35F3, DHFR, CDC25A, PTPRJ, CEMIP, CDC25C, PHLDB2, KIF14, STAT4, PER3, MAT2B, CDC6, SKA1, CKS1B, ATAD1, ORC6, QSOX2, POC1A, KIF23, POLR3G, PDE2A, KIF15, CCPG1, IDH1, OSR1, CCL7, ELOVL6, MAPK6, COL10A1, EGR2, OSBP2, MKI67, TMEM198, SACK1D, ARL10, ANKRD28, MMS22L, NAT14, PLXNA4, MAP2K4, ZDHHC7, CDK6, UEVLD, SH2B3, KNSTRN, CCND2, MXD3, MYBL1, SAMHD1, LOX, DTL, PLK1, RECK, KIFC1, BAZ1B, CENPH, GMIP, CDCA5, ANKRD13A, RNASEH1, CTSZ, APOBEC3B, NCAPG

Column: mmc3.xls-miR1827_vs_miRCTRL_sign-name
Genes (746): FAXDC2, FAM20B, PLK4, NAA50, NUDT19, CLCA2, EXOSC6, SPON1, SLC39A4, GLYR1, TSNARE1, FNTB, ZBTB18, KNL1, QSOX1, KLHL4, PA2G4, POM121, TINAGL1, HDAC11, CDKN3, CHST6, COL5A3, LIMK1, DDIAS, IQCJ-SCHIP1, PLAAT4, YES1, NRGN, HGF, FLT1, RGMB, ORC6, ZNF185, FABP3, ANKH, NBPF3, GRAMD1A, PSMB10, GAL3ST4, HSBP1L1, GBP2, GABBR2, TPX2, CERS2, TMEM140, KATNAL1, MAN2A2, C18orf54, SEMA7A, RARRES1, OTUD1, LFNG, STRADB, CKAP2L, RNF208, SDHAF2, CENPF, PDE4D, ABCC3, CEP85, BEST1, ERI1, CREBRF, SLC35E4, CTNND1, CALCRL, AKR1C2, TOMM6, RFLNA, ADORA2A, PSRC1, DDB2, SKA1, IFIT2, VMA22, SEC31B, MEF2C, ARHGDIB, CREB5, VWCE, MAP3K8, CREB3L2, SLC35D4, SIGLEC15, HEXD, CDK6, SERINC2, INSIG2, ABCF1, SLC4A4, RGS11, F2RL1, TFEB, IDO1, MCM5, SHCBP1, NECTIN1, HAS3, SLC35A4, H2BC12, MSC, PEG10, RMI1, NETO2, MIS18BP1, GTSE1, MAD2L2, P2RX6, TOR4A, DSEL, LRRC8A, EPHA5, SIM2, CDCA8, CORO2B, TMEM209, STRAP, SLC38A12, LCTL, CDK17, CAPS, SDHD, HSD17B14, DIAPH3, APOL1, ZNF85, IRF9, MSMO1, HAGHL, SACK1D, SLC29A1, RRM2, BCL2L12, CCNA2, SLC2A10, ARNT2, KIFC1, PLK1, APOL3, IFT52, TYMP, GEN1, USP12, MOB3A, CDC42, STX2, NCAPD3, RAD18, SLC35A2, IL6, ERG28, EHF, CCNE2, VCL, DNAJC16, KIF18B, TBC1D13, ARHGAP1, SDC1, PIMREG, RSAD2, ALDOC, NDC1, SCRN2, TPPP3, SPDL1, CDCA3, ANKRD1, ESPL1, PROSER3, GDF6, KTN1, MRPL42, CLSPN, TP53I11, ANKRD37, ROBO4, CHTF18, IGFBP5, TNFAIP6, CENPM, LMAN1, FSTL1, CCDC24, YIPF6, ITGB3, FBN2, STAT1, TRAF1, POLE2, B4GALT2, CFB, RNPEPL1, FABP5, ARHGAP11A, CENPU, RASSF9, P3H2, NUF2, TNFSF13B, MICB, CDKN2C, CCDC159, DEPDC1, RAD51AP1, RACGAP1, STAT2, SLC7A5, PUDP, LYSMD1, TMT1A, RFWD3, NDUFB5, SOD2, ABCA7, RNF152, SGCD, PLA2G4C, DHX58, PLD1, CPAP, BNIP3L, NCAPD2, ACP6, TLCD3A, KIF14, DEPP1, XRCC3, RAB38, PLAGL1, FAM171B, B3GNT5, ARHGAP29, HMMR, GXYLT2, LDLR, MEGF9, APOL6, ABTB1, CXCL5, MAMDC2, TSPAN13, CASP1, KMT5A, SLC35C1, VAT1L, KIF20A, TAGLN, PTTG1, SP4, BCL6B, KNTC1, PRC1, FGD1, LAMC2, SGPL1, APAF1, VPS4A, INCENP, HELZ2, WWC1, G0S2, SLC9A1, CENPA, RRAD, FAM110B, TRIM14, HMGN4, APOLD1, NOX4, FURIN, CDCA2, CCNB2, RFC5, SGO2, KLHL24, SRFBP1, CDH10, RAD51, GPR180, CHST12, SLC17A9, WNT5B, PTGES, GCH1, CHST14, SLC27A3, APOBEC3B, CLDN11, CCL7, FANCA, PTK2B, ATP7A, FZD7, CIP2A, PIM2, ENTREP3, PARP10, CDC25C, PFAS, CXCL8, HSPA4L, MAPK1IP1L, CPEB1, PRUNE2, ZWINT, KIF4A, RFC4, LAMP3, RTKN2, SCYL2, IRF1, CENPK, BARD1, SCMH1, SEMA3A, ECSCR, CCDC18, EME1, DSN1, CYB561A3, RASSF2, HLA-F, PYCR3, SLC7A2, CENPI, PHETA1, IQGAP3, ADAMTS4, APBB3, H2AC19, CKS2, BORA, NUSAP1, TMEM71, CCL5, RHNO1, NAPRT, CLDN1, CENPO, JAM3, CSF3, CACUL1, SLC17A5, MIER2, SLC37A4, TRIM6, RGS14, GINS2, C7orf25, LPCAT2, NAV1, PHLPP2, ASF1B, SPC24, C4orf46, PRSS12, TP53INP1, FEN1, SLC6A8, TRIB2, POGLUT3, ARMC1, CDKAL1, RPS6KA4, ESCO2, CIT, PAK4, GNA15, DCHS1, SLC12A7, FDXR, EDEM1, SHFL, TRAIP, PTGS1, GPR153, RTP4, C6orf120, RECQL4, MARVELD1, MAMDC4, GINS3, SERPINH1, CDT1, MYCT1, ARB2A, MAD2L1, BRCA1, SUV39H1, BCAS4, POC1A, SPAG4, PFKFB4, TIMP3, PEX11A, RNF24, MUL1, GPR155, SLC36A1, NDRG4, HMGB2, NES, PBK, TNFRSF9, PLA2G6, MICALL1, RAB36, AURKA, GAP43, NRM, CDH24, RPL22L1, TMEM132B, CHI3L2, CPT1B, RNF26, TROAP, DIO2, CHRAC1, STIL, CENPB, PSMC3IP, L3MBTL2, TCF19, BUB1, TPBG, NRG1, LYPLA2, TUBA1B, CDK1, POLR2J2, TNFRSF14, ITGA4, SPAG5, KPNA3, TGFBR2, CBX5, BMAL2, CENPQ, COQ9, RBL1, DENR, EIF4EBP3, MTCL1, CDCA5, TMEM214, WWTR1, CDC45, RBM47, ZNF367, FCRLA, NBEAL2, MMS22L, WDR62, OGN, COL5A1, CCDC8, ARHGDIA, CNTNAP3B, KIF11, RAI14, FBXO5, UROS, NLN, CBX7, EPS8L2, STAT4, VSNL1, YPEL3, TBC1D5, SERTAD4, MXI1, KIF23, ELOVL3, NCAPH, NEK2, MORN4, DRAM1, NDC80, B3GALNT1, E2F1, IFI30, FANCI, PRKX, CENPE, GINS4, UBE2C, IL4I1, GPX3, NCAPG, GALC, RPP25L, PKMYT1, PRICKLE1, AP1AR, MNS1, RASGRP3, DBF4B, CYFIP2, NDEL1, NFATC3, HJURP, FAM114A1, SLC66A2, FGF5, SLC30A6, CD14, MSRB3, STK39, PIEZO1, IGF2BP3, CENPN, SLC35F6, POLE, RAD54L, HHIP, KIF18A, BIRC5, PPL, MRPS24, LZTS3, MRAP2, FAM111B, NEIL1, OIP5, USP28, PECAM1, KIF2C, CPXM2, PRR11, LRRC8C, HAUS4, UBA7, COMMD8, VAMP1, SERPINB2, UBE2L6, LDB2, TP53INP2, DLGAP5, FST, IFIH1, SLC15A3, AK4, ASS1, RCAN1, NEIL3, TRPC4AP, MYRIP, CD93, GNPNAT1, TES, MMP16, BIRC3, LIPG, MX2, KLHDC3, SYNGR2, AMD1, SPCS1, DPAGT1, KCTD5, KBTBD8, FN3K, NCAPG2, ARAF, TNFSF15, RAB3D, SAMTOR, AP3M1, TRIP13, TUBB2A, C1orf52, CENPL, PLXNB3, CTSS, CIMAP1B, MELK, SLC22A4, C11orf96, CAP1, ENPP1, MTFMT, RNF122, TOP2A, PCLAF, TACC3, CXCL2, PTX3, RNASEH2A, CEP55, CCL20, SYNPO2, TNFAIP2, GINS1, XYLT1, SGO1, OAS1, PIK3IP1, HBEGF, HELLS, ELF3, AKR1C1, KIFC2, SHISA3, PSKH1, TTK, RGS4, ADAMTS15, GPSM2, CEP20, PCSK5, TRPA1, GPX8, CDH5, GBP4, ABITRAM, MCM8, RENBP, S100A16, KIF15, PHLDB3, PILRA, METRNL, LMNB1, ERCC5, DIRAS3, CASTOR1, AFMID, SMIM10, PCNX3, PSMB9, HAS2, IRF7, CKS1B, TUBB, LIX1L, AURKB, DBP, EREG, SDC2, ARHGAP11B, TMED4, UBE2S, RRAS2, DPYSL3, MKI67, CCNF, HCLS1, COL10A1, COXFA4L3, SCAMP2, NATD1, SULT1A4, KIF20B, SLCO2B1, EFNB2, BTG2, ADGRD1, CENPW, ALDH1A3, S1PR3, GPRC5B, CDC25A, TMPO, CMKLR1, RFC3, TPRN, ETS2, DEPDC1B, GPR161, ETV7, MSN, FAM162A, SSTR1, ADAM19, SKA3, GXYLT1, WDTC1, CABLES2, RASSF5, NIBAN1, CCNB1, ASPM, PTTG1IP, PARP12, KANTR, PGAP6, CDC20, PLEKHA1, FANCD2, IGFBP3, SFRP1, NGF, PCDH1, F2RL2, CKAP2, AVEN, ZWILCH, STAT5A, DTL, IFIT1, KNSTRN, TRIM59, PODXL, PSPH, NUTF2, TK1, PLAAT3, GAS2L3, PPP1R3C, BUB1B, ABHD14B, EDNRA, PNP, PLAU, SCUBE3, TRIM22, PTGER4, NUDT14, S1PR2, PHF19, H2AX, STMN1, CENPH, SLC22A15, FOXM1, MALL, EXO1, P3H4, ANK3, TMEM161A, HIC1, FZD8, UHRF1, CDC6, CRIM1, FAM89B, APOBEC3G, GPD1L, IMPDH1, ANLN, SLC39A8, MYBL2

Column: mmc3.xls-miR5681_vs_miRCTRL_sign-name
Genes (554): ADAMTS4, ARHGAP11B, CMKLR1, POLE2, PRR5L, PLXNB2, DEPDC1B, KIF4A, CKS2, ESPL1, CHTF18, GREM2, KIF11, GREM1, ACADSB, GBP1, HBEGF, KIF18A, APOL6, S100A10, FOXM1, NR4A1, DLGAP5, ARMCX2, SRPRA, SHC4, B4GALT6, SLC66A3, ASPM, PCDH7, RCN3, UBE2C, SH3GLB1, BRI3BP, CCND1, PIGZ, CACUL1, DTWD2, TACC3, DRAXIN, CDC45, MCM6, BCL6B, OAS1, SLC17A9, PDE4D, UNC5B, CRABP2, CCNA2, MAN2A1, GPD1L, DBI, APOBEC3B, CREB5, ANKRD36B, ECE1, ARL4C, NCAPG2, TRIP13, GPR153, PRICKLE1, DUSP4, ANTXR1, MAMLD1, DBF4B, ADAMTS12, PTTG1, PLEKHA3, GRAMD1B, FAM167A, MFAP3L, GLYR1, SOCS2, VEGFA, SKA1, TPD52L2, TROAP, IGF2BP3, CBFB, CDCA8, XRCC3, AKR1C1, GDF6, FYB1, HIF1A, MCUR1, CDK1, KCNN4, NAGPA, RTKN2, SAMHD1, SLC16A6, SPON1, GBP2, PLAGL1, VLDLR, CIT, SAMD9L, SACK1D, SRGN, POM121, PLK1, TIMELESS, FAM110B, CKAP2L, DIAPH3, FABP3, GALNT2, SPDL1, DPYSL3, SYT7, DNM1, SPTBN2, IL1RN, KIF20A, CHAF1A, PAPPA2, BUB1B, STIL, CENPW, CENPK, SNED1, RDH5, HAPLN3, TONSL, DHFR, ZNF618, SLC35C1, MX2, PRR16, H2BC5, SIRPB1, SLC12A7, TRAFD1, KIF20B, SLC2A4RG, G2E3, TRIM22, RGS2, ALDH1L2, BUB1, NCAPG, FZD1, NOL4L, SPAG5, PFKFB3, STMN3, PCLAF, PDE3A, ZNF185, PCSK1, PRC1, SYNE2, INCENP, BCL2L11, SPC25, POC1A, TCF19, IPPK, SLC8A1, MCTP2, NUSAP1, NFIB, TMEM233, PTPRE, MINDY2, MTSS1, POLD3, CYP19A1, EZH2, PLSCR1, RHOBTB3, RRM2, SCN1B, RAD54L, TENT5A, SCARA3, POLR3G, NTM, TXNRD1, KLHL28, GBP4, PTGFR, GNPTAB, MELK, TDO2, SLC44A1, ROR1, MYRIP, ASF1B, UHRF1, COL15A1, SOCS1, CLDN1, RBM47, PDK3, GINS2, FANCD2, NUF2, CKAP2, THOC3, TCEAL9, MCM4, AMMECR1, CENPI, FAM171A1, CDC25C, CD248, ANLN, PHF19, COLEC12, RAD51AP1, DTL, SERTAD4, SERPINA9, TRIM23, KIF22, FBXO5, PLK4, CHST2, HS2ST1, ATAD1, UBE2L6, PRNP, DHX58, HMGB2, ZBTB18, FLT1, ESCO2, BIRC5, SLC16A1, EDEM1, AAK1, BTBD3, ARHGAP11A, GABBR2, EOGT, BASP1, NEMP1, YPEL5, RSPO3, RAB3D, B3GNT5, FANCG, IL23A, GNG12, LIN9, MND1, SPIDR, CDC20, PTPRG, NETO2, OIP5, MX1, LFNG, SYT1, AKIRIN1, DICER1, WDR47, HMMR, SLC7A1, MYBL1, PLAAT3, CAPN5, SOWAHC, ARPP19, MMUT, SLC20A1, CPA4, IL6R, DEPDC1, RFC3, GPC4, PSRC1, BMP4, MXRA5, SEMA7A, KIRREL1, IL1A, FAM220A, CDH11, NEK2, EME1, ATP9A, PMEPA1, FANCA, PRAG1, MYBL2, FKTN, PCDHGB1, NUDT3, MRPS35, CLMP, PDE2A, CRISPLD2, NARS2, H2AX, LDB2, SULT1A4, TSPAN8, SKA3, MNAT1, CDC6, NRGN, CHI3L1, CHM, GDNF, OASL, CENPA, KIF23, ANGPTL4, IFIH1, AP1AR, LMAN1, DTX3L, MEST, IRGQ, CXCL2, TYMS, SPC24, SGO1, SDC1, CDK14, SLC31A1, MAD2L1, DDX60, KLF5, KIF2C, PARP14, CERK, HHIP, TOP2A, RFLNB, ITGA1, SLC7A11, ETV7, GABRG2, IFI27, TBX15, ADAM12, MICAL2, IRF9, PODNL1, PDCD4, RUMY1, TRAM2, TK1, ARHGAP27, GTSE1, PDE8A, EDNRA, GDAP1, RMI1, CCNB2, SKP2, HAS3, TMEM60, PIK3R1, RIDA, TNIP3, PSAT1, CAMKK1, PTAR1, C1QBP, SYT12, EMP2, EGR3, FAM91A1, SNAI2, NCAPH, SMOX, PSMC3IP, KIF26B, C9orf40, PLXNA4, LMNB1, FILIP1L, DUSP5, LOXL3, IFI6, B3GLCT, GPR157, DESI2, C1orf174, CERS2, GPSM2, KNL1, TENM4, FAM111B, NOTCH1, RNF13, CCL8, MCFD2, C4orf46, KATNAL1, HAPLN1, TRIM69, CDCA5, CXCL8, CDCA2, RGS16, CXCL5, MCM8, CCNB1, ZNF367, C10orf90, NDRG4, C18orf54, HES1, TNFSF4, ADAMTS14, CDC25A, CEMIP2, NSF, HIF3A, KIFC1, KDELR3, TPP1, E2F1, CDCA3, PDGFRB, EPAS1, OLFM1, NDUFB5, KIF18B, PKMYT1, ASAP2, PBK, MKI67, RASD1, GINS4, CENPE, SHCBP1, SLC2A12, DCHS1, WDR76, NR2F2, IQGAP3, HELLS, CDT1, BTRC, CEMIP, LRRC15, TTK, ORC6, SLC43A1, TGM2, ADM2, WDR62, CHST6, PIGB, CENPM, ZFHX3, RECQL4, PLXDC2, HERC6, SMOC1, GPR39, RRP1B, POLE3, PTX3, UNC13A, THBS1, FEN1, PIMREG, POM121C, BRCA1, CLSPN, LOXL4, GINS1, PPP1R14B, CEP55, SMIM43, RSAD2, SGO2, ZWINT, LIFR, ICMT, SYNE3, COL27A1, EHF, NID2, SFXN1, FOXC2, PITPNB, SIM2, RTP4, ADCY9, MALL, SLCO2B1, HIPK2, NEIL3, GALNT15, PLAG1, CCNE2, GPX7, INHBA, KNSTRN, AURKA, SLC9A9, MTHFD2, NMNAT2, CDKN2C, TIPE3, SLC7A5, RAB8B, PRR11, HAUS8, NDP, STRADB, CDKN3, CCNF, SEC24A, FYCO1, INSYN2B, ZNF714, TLR3, DDIAS, TMEM87B, SLC39A14, CENPF, KIF15, PRPS2, FIBIN, TCF7, CCDC34, TRAIP, FAM20A, RGCC, SRD5A1, DDIT4, TPX2, GDF5, ALDH1A3, MEDAG, KIAA1191, PTGS1, IRF7, STMN1, CENPH, NDC80, BST2, SMC4, PLAU, SLC15A3, IFI35, CENPU, KIRREL3, PTPRN, AURKB, RAD51, HJURP, COL7A1, EXO1

Column: mmc5.xls-Candidate_targets_miR323-name
Genes (92): SLC4A7, PTBP3, ATP11A, TIMP3, SDHC, DTL, BAALC, HK2, G3BP2, EZH2, FMR1, ADIPOR1, CASP3, C2orf69, HIPK3, ARFIP1, AP1S3, DPY19L3, RRM2, FIGNL1, UBE2T, IL1RN, ZNF367, TAF9B, NOTCH2, BTBD3, PTAR1, COMMD8, EIF4G2, LPGAT1, EXO1, SRGAP1, C1orf52, NDC1, RTKN2, SLC44A1, MPP4, STX2, MELK, GALNT4, MICU3, TMEM87B, LRP12, EFCAB14, TMPO, FNDC3A, MZT1, ARHGAP11A, CHIC1, HSDL1, GXYLT1, RAD51AP1, SLC17A5, WDR76, CRLS1, IPMK, BORA, KIF23, C18orf54, PLK4, RMI1, SCML1, OXCT1, KRAS, MET, CRLF3, HDHD2, RNGTT, LBR, GJA1, LIFR, PHLPP2, BLOC1S5, KLF11, AGO4, LIN9, PI4K2A, MTMR2, VSNL1, PCYOX1, GPAM, FERMT2, ZNF521, HTRA1, CHML, OIP5, UBASH3B, ELL2, FAM20B, CNOT6, CCND2, SKAP2

Column: mmc5.xls-Candidate_targets_miR449-name
Genes (173): PPP1R11, CCNE2, SCD5, KNSTRN, S1PR3, CAP1, MEX3C, PLEKHG5, NDC1, FLOT2, PLAGL1, PLEKHA1, CCN5, SLC37A3, ZDHHC16, TESK1, RDH11, PEA15, NRN1, PEG10, POFUT1, STRAP, MTA2, SKI, TIMP3, CTTNBP2NL, MYRIP, MAP3K11, SNX15, SVIP, ATP1B3, EFNB1, CDK6, RRAS, CDH6, SYT1, VAMP2, MAN2A2, FAM167A, NAV1, PLOD1, MET, ARSJ, ADAM19, OLFML1, ULBP2, NOTCH2, SUV39H1, MAPK13, SFT2D1, MYADM, DAB2IP, JAG1, SLC27A4, RUSF1, OXSR1, KSR1, CAV1, LMAN1, CD151, CASP2, PPP2R3A, FOSL1, EME1, KLHDC3, NAGPA, TMEM184B, GABBR2, CALCOCO2, SURF4, MAF1, GORASP2, SENP1, VPS37B, NDST1, MCFD2, SNX12, PIP4K2A, NOTCH1, SLC4A7, PSD4, MPV17L2, NRIP3, MAGT1, SRPRA, IGFBP3, CERS5, PHF19, VPS4A, ADK, TGFBI, PHACTR1, HDAC1, SEMA4F, EVI5L, LDHA, STK39, FOXN3, VCL, MSANTD3-TMEFF1, ARHGDIB, ABTB3, NECTIN1, MIER2, B4GALT2, ADAM12, MAP2K1, STING1, MTMR9, PPP1R14B, SYNPO, PODXL, PRR11, LITAF, XBP1, TMEM250, CYB5B, PALLD, ITGA10, ATG9A, SLC29A1, ANK3, NTNG2, SGPP1, ZNF358, MYH9, SLC44A2, FKBP1B, F2RL2, ARHGAP1, TMEM201, DHRS13, PACS1, STX1A, CDC25A, CCND1, PKP4, NDRG1, SMPD1, SHKBP1, ABCD1, SCUBE3, IQGAP3, XYLT1, NUMBL, GINS3, CORO1C, MYO1C, FAM120AOS, ALCAM, TMED8, CREB3L1, JADE2, CDIP1, RECK, FOXN2, AXL, ERGIC1, GNAI2, CEP55, LMAN2L, CTDSPL, IGF2BP3, CRIP2, GALNT7, ANKRD52, CUEDC1, SIDT2, TMEM109, HMGN4, EFHD2, PSMD5, LRRC40

Column: mmc5.xls-Candidate_targets_miR491-name
Genes (96): MTDH, CDH5, PGM2, MOB1B, OAT, AGPS, FOXL1, IGF2BP3, PLSCR4, UBE2B, DCUN1D1, NAP1L5, GPR137B, CHMP1B, ADD3, TRPC1, GABPA, TPM3, RPRD1B, CCND1, TMEM47, PUM2, ALCAM, ATG4A, CERS2, TEK, CDK6, PNRC2, CCDC85A, TM7SF3, PPIF, RAB1A, PCGF5, VAMP4, MASTL, TIMP3, MEST, PUS7, FKBP5, CEP55, EIF5A2, CILK1, CDV3, VGLL3, SMIM19, ID3, ZNF367, CTTNBP2NL, MATN2, XYLT1, SPAST, TWF1, HIGD1A, RFK, UNC13A, TGOLN2, NIBAN1, HHIP, ERCC8, SPOPL, CHEK1, AGO4, NR1D2, PLEKHA1, COMMD8, GXYLT1, TUSC3, PRKAA1, PTPRF, DYNC1I1, PHF11, CPPED1, ARHGAP35, CDC50A, BEX4, SYT11, IDH1, TMEM187, EEA1, FAM204A, CXCL12, JAZF1, GNPTG, PFDN4, ATAD2, LRRCC1, MYEF2, LIN9, SHCBP1, DDX21, CDKN2C, IPO8, DENND1B, ANO6, SLC9B2, HOXA10

Column: mmc5.xls-Candidate_targets_miR892-name
Genes (148): AAGAB, FAM168B, MPP1, C8orf58, IDS, CBFB, ARPC5, STRADB, CABLES2, AVEN, ETS1, FOXN2, UTP18, GFPT1, RUMY1, RPLP0, HSPA13, HELLS, MED1, PPDPF, SLC30A7, NRG1, ZNF512B, IGFBP5, ARHGAP19, SERINC2, CDK17, DCAF7, ROR1, ANK3, ADCY9, ERMP1, OAS3, RUMY2, SHMT2, MED21, RUSC1, DMAC2, KIF1C, CDK19, IDH2, APC, GABPA, ABCE1, ALDH9A1, XKR8, ARHGAP31, KRAS, R3HDM1, ENOX2, C1QBP, ZDHHC18, MTMR2, IGF2BP3, PITPNB, NUDT15, SMARCA1, TMOD2, CCDC149, DCTN5, UBFD1, CBX1, RAPH1, LAMC2, ZFAND3, TRIB2, SYT1, PAPPA, POLR3G, RACGAP1, GALNT1, CRIM1, PAG1, LRRC40, SPTLC2, CREB5, PCGF6, SEC61A1, BICD2, KIAA1191, CLOCK, SKA3, CRKL, PCYOX1L, CNKSR3, KCNJ2, NREP, EXTL3, CNN3, NTAQ1, MYLK, RNF138, PCDH10, DAZAP2, CCDC28A, CLDND1, TWSG1, TBC1D5, BRWD3, KIAA1549L, CCDC150, DHCR24, CCNB1, PFDN1, FGD1, SLC39A10, WSB2, MAMLD1, WDR62, LGR4, CDK6, ITPRIPL2, MRPL48, POU2F2, HDHD2, B4GALNT1, PLXNA2, SINHCAF, FCRLB, NAP1L5, PCDHGB2, ANPEP, PHACTR2, MAP3K3, C18orf54, TNFRSF21, GJC1, RWDD3, NUS1, AREL1, MMGT1, USP39, KANK2, TIMP3, NET1, CBL, BOD1, MAP1B, ZFYVE21, GPRC5B, STMN1, CRYL1, YWHAZ, LRRC8A, SLC26A2, FKBP9, FBN2, SLC30A4

Column: mmc5.xls-Candidate_targets_miR1827-name
Genes (224): CENPH, CENPL, SYNGR2, VCL, SLC30A6, ERI1, SLC38A12, TMEM209, EFNB2, C6orf120, RAB36, ARHGDIA, RPS6KA4, CCNF, ENPP1, HAUS4, COL10A1, ANKH, CDH5, CDKAL1, PRSS12, MAPK1IP1L, LAMC2, PA2G4, IFT52, FGD1, COQ9, TMEM161A, MARVELD1, ADAM19, SUV39H1, CENPB, CENPO, CREB3L2, KCTD5, SDHAF2, ERG28, IGFBP5, SLC2A10, LYSMD1, PHF19, YIPF6, PHETA1, MOB3A, NLN, SLC4A4, MEGF9, TP53I11, DTL, KIF18B, PLEKHA1, ARHGAP1, BCL6B, SCYL2, CRIM1, CHST12, MCM5, WNT5B, FABP3, MSN, TP53INP2, GINS3, STRAP, FBN2, AFMID, TMT1A, SLC17A5, GPR180, SLC9A1, GNPNAT1, ADAMTS4, MRPL42, PRUNE2, HMGN4, SLC35D4, NUTF2, SLC66A2, GAL3ST4, CTNND1, F2RL2, PSKH1, ABITRAM, SPCS1, MALL, IGF2BP3, B3GALNT1, MEF2C, NBPF3, SCAMP2, HLA-F, CREB5, CHST6, MSMO1, NRGN, LRRC8C, CCDC8, COMMD8, SCUBE3, SPC24, IMPDH1, NAA50, SLC35E4, MUL1, DSEL, RNF24, NETO2, LMAN1, COL5A3, STK39, NRM, LIMK1, LDLR, NRG1, F2RL1, SMIM10, PKMYT1, RAD18, BUB1B, GPX3, TPBG, JAM3, RAI14, MMP16, SLC29A1, MYRIP, CORO2B, USP28, CEP20, LIX1L, TPRN, IQCJ-SCHIP1, VPS4A, EME1, PCSK5, TMEM132B, B4GALT2, C1orf52, L3MBTL2, SLC35A2, QSOX1, KTN1, CPXM2, SLC35F6, RASSF2, POM121, HJURP, NDC1, OGN, DPAGT1, TRIM6, BCAS4, PEG10, RNF26, FNTB, CBX5, TOR4A, SGPL1, PHLPP2, ZWILCH, ARHGAP29, CABLES2, FAM89B, SGCD, MRAP2, FGF5, GEN1, AP3M1, WDTC1, SERPINH1, XYLT1, STX2, TUBB, SERINC2, NAV1, PBK, EDEM1, SLC36A1, USP12, EDNRA, CERS2, TRPC4AP, BMAL2, PTGS1, NDEL1, DNAJC16, CDK6, NFATC3, CLDN11, APAF1, MORN4, TBC1D13, PRR11, CDK17, LYPLA2, MSRB3, TMED4, STMN1, PYCR3, CDC42, FAM114A1, TAGLN, GPR153, NUDT19, SLC35C1, DEPDC1, ARMC1, PTTG1IP, MAN2A2, SDHD, ANK3, POLE, KPNA3, ARB2A, GPX8, FSTL1, RNF122, ITGB3, ETS2, KBTBD8, MTFMT, TRIB2, TPPP3, CAP1, TGFBR2

Column: mmc5.xls-Candidate_targets_miR4774-name
Genes (15): IL1RAP, F8, ELOVL6, C1QTNF1, UACA, ARRDC4, MTMR9, AOX1, RPS6KB1, ZDHHC16, CCP110, DNAJB4, BAZ1B, UBE2W, HINT1

Column: mmc5.xls-Candidate_targets_miR5681-name
Genes (13): ANTXR1, ITGA1, POLD3, IGF2BP3, BASP1, DTWD2, ARMCX2, PIK3R1, PLEKHA3, CLMP, CREB5, FAM167A, EPAS1

Column: mmc6.xls-miR323_vs_miRCTRL_sign_EC-name
Genes (60): PIAS3, RBAK, NEK4, MNAT1, MRPS35, CASP3, SMARCB1, ATP11A, HDHD2, GALNT4, ATP2A3, AP1AR, ARL5A, RRM2, C17orf58, WASF2, ALDH1A3, ATAD1, ACSS1, YRDC, GPSM3, NDUFB5, YTHDF2, ATP1B1, HIPK3, CRLS1, SPTBN1, GBP3, SLC44A1, IFIT2, TTYH3, TNFSF13B, C1orf52, GLYR1, SCYL2, LCOR, YPEL5, MTMR2, C5orf15, SOCS6, KCTD20, CMAS, TPD52L2, ARL6IP5, GOLIM4, SDHC, GXYLT1, PI4K2A, NARS2, RSAD2, ZNF804A, HSDL1, HK2, COMMD8, PDE4B, ADIPOR1, WARS1, FMR1, ARL1, CAV2

Column: mmc6.xls-miR449_vs_miRCTRL_sign_EC-name
Genes (9): CCNA1, GLYR1, SMIM11, NDUFB5, CXCL5, MYBL2, TPD52L2, HRH1, YTHDF2

Column: mmc6.xls-miR491_vs_miRCTRL_sign_EC-name
Genes (11): COMMD8, MNAT1, DDX21, HIGD1A, GABPA, RFK, RRAS2, CCND1, CANX, CDH5, GLYR1

Column: mmc6.xls-miR892_vs_miRCTRL_sign_EC-name
Genes (9): NDUFB5, RRAS2, ADAMTS4, TSPAN13, YTHDF2, TPD52L2, RRM2, PLAU, C1QBP

Column: mmc6.xls-miR1827_vs_miRCTRL_sign_EC-name
Genes (5): GLYR1, TPD52L2, PIAS3, ADAMTS4, NDUFB5

Column: mmc6.xls-miR5681_vs_miRCTRL_sign_EC-name
Genes (43): PIAS3, THBS1, TAC1, YTHDF2, BZW2, PLEKHA3, SCARA3, HYAL2, CACUL1, SFXN1, GLYR1, ADAMTS4, NARS2, NOTCH1, YPEL5, BASP1, TPD52L2, MRPS35, FAM171A1, IGFBP5, STC1, ACTB, SPX, BEX2, SPATS2L, TRAM2, CEMIP2, NDUFB5, SLC44A1, POLR3G, RRP1B, ALDH1A3, C1QBP, ATAD1, OAS3, SUPT4H1, SEMA3A, SOCS6, DEGS1, AP1AR, MNAT1, ADCY9, NSF
